Paper: PMC8401827
Source: Rummagene, which extracts columns of genes from supplementary tables. Genes are given as human symbols even where the study used another organism, and not in the table's order.

Column: life-11-00788.nxml--T_Cell_SASP
Caption: macrophages. These macrophages then promote and reinforce the inflammatory response and increase angiogenesis [3,73]. **Table 1**  Genes identified from the T cell SASP [5] and their role in tumourigenesisCCL5CCL16CCL23IL-18PDGF-DTNF-α
Genes (5): CCL16, CCL23, CCL5, IL18, PDGFD
